Source: Rummagene, which extracts columns of genes from supplementary tables. Genes are given as human symbols even where the study used another organism, and not in the table's order.

Genes (11): PALB2, LDLR, APOB, BRCA2, MYH7, MYBPC3, PKP2, PMS2, RYR1, BRCA1, SCN5A
Column: 42003_2023_5708_MOESM2_ESM.pdf-0-Unnamed_0

Genes (23): ATP7B, MYL3, MYH11, TPM1, PRKAG2, TNNT2, BMPR1A, MYH7, MYL2, TMEM43, CACNA1S, TGFBR1, APOB, SDHAF2, RYR1, PCSK9, TNNI3, RET, DSG2, APC, DSC2, RYR2, TGFBR2
Column: 42003_2023_5708_MOESM2_ESM.pdf-1-ACTC1

Genes (22): COL3A1, MEN1, MLH1, DSP, KCNH2, NF2, FBN1, PKP2, RB1, BRCA2, PTEN, MYBPC3, SCN5A, OTC, KCNQ1, LDLR, GLA, MSH6, PMS2, LMNA, MSH2, MUTYH
Column: 42003_2023_5708_MOESM2_ESM.pdf-2-BRCA1

Genes (23): SDHD, PTEN, MLH1, SCN5A, LDLR, WT1, MYBPC3, LMNA, SMAD3, MSH2, RB1, SDHB, KCNQ1, TP53, MUTYH, TSC2, TSC1, KCNH2, MEN1, VHL, GLA, COL3A1, FBN1
Column: 42003_2023_5708_MOESM2_ESM.pdf-4-APC

Genes (581): PMS2, PRKAR1A, HCN3, NPHP3, DUOX2, SZT2, TBX5, BBS10, DMD, G6PD, IGHMBP2, KCNJ2, NLK, DYNC2H1, ACTN2, JUP, COL1A1, SLC22A4, PLEC, KCNJ5, GFAP, STIL, COL4A2, CSF2RB, COL5A2, MCCC2, PNPLA3, NOTCH2, CEP152, LRBA, JAK2, SCN10A, CREBBP, CP, CACNA1D, MUTYH, SEMA3A, TNNI3, TWIST1, EXT2, MTHFR, CNTNAP2, CLN5, SCN3B, RPL5, SMARCA2, SLC26A1, PTGDR2, BTD, USH2A, LMNA, MAP2K2, AMN, MTTP, SCN5A, NF2, PNPLA6, NOG, USH1C, RAD51C, NPHS1, SYNE1, ACADVL, PKHD1, MYH3, ARID1B, IDUA, GABRB3, MEN1, DLX6, SGCD, TPM1, CYP1B1, FTH1, BCHE, COL6A2, SPAST, MYH13, ATP1A2, HNF1B, PROC, SDHA, GSN, ITK, TGFB3, DPP6, SPTB, RPGRIP1, CACNA1B, VSX1, CTNNA3, EDNRB, MLH3, LIPI, NF1, COL3A1, DSP, SACK1H, CLCN1, PRSS1, NBN, SCN1B, TCIRG1, POR, KCNA10, KCNE5, ETFB, GBX1, FLG, ZFPM2, PNPLA2, DCC, SNTA1, CDKN1C, SLC34A3, UMOD, SRCAP, SIAE, ELANE, MMAB, CRX, MC4R, SHH, ADAMTS7, VCL, ALX1, MYOC, RYR1, STRC, COL2A1, PAX1, UPK3A, LRRK2, SLC6A2, GPD1, ROBO2, CDHR1, PCCA, FAT4, KCNJ8, FGFR1, ALDH5A1, BMPR2, JAG1, FLNB, COL11A2, KCNA5, PDE6B, LDB3, CCDC39, NPPA, TMPRSS3, PHYH, MEFV, MYBPC3, MYH6, POMT1, MYH9, SLC6A3, SDHC, ANGPTL3, NOTCH1, CYP2C19, PDE6A, LPA, AMH, ACADM, BRCA2, TMPO, MFN2, MYL2, PROM1, SCN2A, IRF2BPL, NPC1, RAD21, CAV1, F11, GNAI2, CTNNB1, KRT76, FPGS, MYL3, TNNT2, TERT, JPH3, ORC4, IGF1, MAPT, MMUT, PLCE1, CHRNA2, SMAD3, MYOZ2, TFR2, CDKN1B, ATP6V0A2, LCAT, COL5A1, LPIN2, CACNA1A, TMEM67, KCNH2, FREM2, NTRK1, BCKDHB, HOXD13, PCK2, TINF2, PSORS1C2, TCAP, DIAPH1, STIM1, EYS, ATM, FUS, RAB3GAP2, NSD1, TCOF1, SDHB, CLN8, PLA2G6, KCNE3, TSC1, ZNF469, LAMP2, CUBN, LPL, FANCL, PRKG1, CASQ2, PSEN1, USF1, CNGA3, FH, SGCA, FOXH1, SETX, FASTKD2, A2ML1, RNF213, COL6A3, PRKAG2, VPS13B, SBDS, PSTPIP1, ZNF703, MYH4, CRYAB, PLN, MYO15A, SLC25A40, PKP2, COL1A2, GRM6, COL4A4, EMD, RAI1, ABCA4, CFTR, TICAM1, PRDM16, ACTBL2, MSH2, EIF4G1, GJA3, KRIT1, HMBS, OTC, SSTR5, AXIN2, POTEE, ABCC8, RARS2, DST, BRIP1, SCN4B, CTNS, IGF1R, GNRHR, MYH7B, RAG2, LTBP4, PKLR, DSG2, MYH2, PYGM, SFTPC, VDR, APOC3, RELN, DSTYK, LPIN1, TGM1, KCNMA1, SDHD, GALNS, NOTCH3, RET, PRKCSH, HADH, CHKB, WNK4, GNPTAB, ABCG5, GPD1L, BLM, CYP24A1, COL4A3, MYH1, KARS1, LRP5, NRXN1, LDLR, PRF1, SCN9A, COL4A1, ALG13, ACTA1, TTN, IFIH1, FANCA, MYF6, TYK2, FBN2, SMAD4, TCTN3, G6PC1, CSRP3, LAMA2, DYSF, PPARG, CC2D2A, DGUOK, TG, EPOR, ANGPTL4, ALS2, WT1, ADRB1, CYP2C18, PTEN, CLRN1, AKAP9, F7, MYO7A, CDH1, DICER1, TYRP1, APOB, MYLK2, PSEN2, PDLIM2, DTNA, ASL, LAMA4, ABCA3, SDHAF2, PEX6, CFH, ELN, PAH, FBN1, IQCB1, POMC, GFPT1, TSC2, LDLRAP1, ABCC9, SCN11A, COL23A1, GLRA1, PRPH, TOR1A, CRB1, OXCT1, POLG, DIAPH3, HTT, HNF1A, ABCB11, CRYBA4, KIF7, TCF21, PSORS1C1, F12, SPG11, CYP17A1, KMT2D, NPHP4, HCN2, LIPC, RBM20, WFS1, DES, AIP, TSHR, VCAN, ABCC6, RYR2, MYO6, HBB, GUCY2D, KCNQ3, TP53, ACVRL1, KCNH6, AQP2, FLNC, PKD1, CASP10, FANCC, RP1L1, SLC4A1, MYPN, CACNA1S, ANK2, VWF, PKD2, PCCB, FKRP, SLC26A4, TNF, FAM161A, TBX20, KRT18, APOE, PON1, SCN1A, RB1, BAG3, KAT6B, AFG3L2, HCN4, PYGL, SCN4A, GRIP1, SMPD1, CHEK2, TGFBR1, MIB1, EIF3J, CYP3A7-CYP3A51P, ACTN4, CDH23, TTLL5, AIPL1, GRM7, DUSP6, CYP21A2, GLI2, MSH6, CDKN1A, GNAT2, NIPBL, FOXC1, LOXHD1, FLCN, NDUFV3, TTC8, GATA5, TNFRSF1A, TNFRSF13C, GJA4, GRM2, BRCA1, SGCB, POLD1, ABCA12, TGFB2, ATP7B, GATA4, SQSTM1, PCSK9, GLI3, SYNE2, KCNE1, APOC2, TMEM43, HFE, CEP290, BCKDHA, CFI, POLE, TSPEAR, MMP20, TGFBR2, PLCG2, NOD2, GRM8, STRA6, TECTA, PPOX, GATAD1, ABCG8, CTRC, ALDH3A2, FGFR3, CLCN2, TCF4, MYH8, JPH2, MYH11, CBS, MSX1, OTOF, MYLK, APC, MYO1A, CYP2D6, WRN, CALR3, DSC2, ZC3HC1, ATP8B1, OFD1, PIGG, VAPB, CAV3, GRM1, MBD5, ADGRV1, KCNQ1, THAP1, DCTN1, SLC24A1, GUSB, NEXN, WDR36, CPA6, TULP1, RAD50, KCNA1, F5, MYOCD, SH3TC2, RPE65, PALB2, ACTC1, PPM1D, NEDD4L, WDR11, SLC12A1, TTR, APOA5, TTC21B, CPLANE1, ABCA1, FBLN5, F13B, TK2, ACTA2, VHL, SLX4, BMPR1A, ANKRD1, KCNE2, GHR, STK11, GCH1, CACNA1C, SPINK1, CFB, COL17A1, RUNX2, LITAF, MYH7, SLC2A10, PLG, FLNA, DNAH5, ZIC2, CA4, MLH1, CACNB2, EYA4, GLA, NDUFS2, ANKS1A, SERPINA1, POLR1C
Column: 42003_2023_5708_MOESM4_ESM.xlsx-vip_gene_count_1-Gene

Genes (50): KCNH2, CACNA1S, RET, MLH1, MSH2, PMS2, SDHAF2, PTEN, ATP7B, DSP, MYBPC3, SDHD, RYR1, DSC2, COL3A1, GLA, LDLR, BRCA2, LMNA, PCSK9, RB1, DSG2, PKP2, SMAD3, FBN1, VHL, MYH11, HFE, MYH7, TP53, MEN1, SDHB, TTN, KCNQ1, MUTYH, NF2, SCN5A, BRCA1, SDHC, WT1, TNNI3, TNNT2, APOB, TGFBR2, BMPR1A, OTC, MYL3, PALB2, MSH6, TSC2
Column: 42003_2023_5708_MOESM5_ESM.xlsx-Sheet1-Figure_1a

Paper: PMC10876563
